Paper: PMC5751286
Source: Rummagene, which extracts columns of genes from supplementary tables. Genes are given as human symbols even where the study used another organism, and not in the table's order.

Column: ijms-18-02684.nxml--Gene_Loci
Caption: [71]. Recently, various large-scale GWASs for psoriasis have identified possible risk factors for psoriasis (**Table 1**)  Genetic loci for psoriasis susceptibilityAntigen presentationHLA-CERAP1Th1 or Th17 cell differentiation/regulationRUNX3SOCS1IL-12BIL-23RTRAF3IP2IL23ANF-κB signalingCARD14RELTNIP1/ANXA6TNFAIP3UBE2L3CARM1NFKBIAFBXL19IFN signalingIFIH1DDX58RNF114IL-28RATYK2EXOC2ELMO1Epidermal keratinocytesLCE3B/LCE3CLCE3DLCE1CGJB2
Genes (24): RUNX3, GJB2, CARM1, ELMO1, IFNLR1, LCE1C, RNF114, EXOC2, HLA-C, RIGI, UBE2L3, NFKBIA, IL12B, IL23A, REL, CARD14, LCE3D, TNFAIP3, FBXL19, ERAP1, TRAF3IP2, TYK2, SOCS1, IFIH1
